Gene lists read by software from the paper's tables and supplementary files (Rummagene). Names were converted to human gene symbols, whatever the organism studied; row order is not kept.

Genes (145): AIPL1, AKAP12, AMER2, ANK3, AQP4, ARR3, ATP1A2, BCAN, BCL11A, BIRC5, CA10, CABP5, CADPS, CC2D2A, CCKBR, CCND1, CCNG2, CD24, CELF4, CENPF, CNTNAP2, COL14A1, COL1A1, COL1A2, COL3A1, COL9A1, COL9A2, CP, CPAMD8, CRABP1, CRYAB, CRYBG3, CRYM, CYP1B1, DAPL1, DCN, DCX, DKK3, EFEMP1, ELAVL3, ENC1, ENPP2, F3, FBLN2, FN1, FOXG1, FRZB, GADD45G, GAS6, GFAP, GJA1, GNAT1, GNAT2, GNG11, GNGT1, GNGT2, GPNMB, GUCA1B, GUCA1C, HES6, HMGB2, HOPX, HPCA, IGFBP5, IGFBP7, KCNK1, LUM, MAP7, MFAP4, MGP, MKI67, MPP4, MT2A, MYL4, MYT1L, NCAN, NEUROD1, NEUROD4, NR2E3, NRL, NRXN1, NSG2, NUSAP1, OGN, ONECUT1, ONECUT2, OTX2, PCLAF, PCP2, PDC, PDE6A, PDE6G, PDE6H, PEX5L, PIK3R1, PMEL, PMP2, POSTN, POU3F3, PRDM8, PROX1, PRSS35, PSAT1, PTGDS, PTMA, PTTG1, QDPR, RALYL, RARRES1, RCVRN, RDH10, RLBP1, ROM1, RP1, S100A10, S100B, SAG, SERPINA3, SERPINF1, SFRP2, SMIM40, SNCG, SOX11, SOX4, SPARCL1, SPP1, STMN2, TAGLN3, TF, TFAP2A, TFAP2B, TIMP3, TMSB4X, TNR, TOP2A, TPX2, TRPM1, TUBB3, TYRP1, UBE2C, VEGFA, VIM, VWA1, WIF1, ZNF804A
Column: mmc2.xlsx-Top10Markers-gene
Caption: grouped and visualized (R package Seurat), revealing distinct clusters with differentially expressed marker genes (**Table S3**)  Table S3. Top differentially expressed genes per cluster, related to Figure 2Statistically significant log2 fold changes of the expression level of differentially expressed genes in the cluster (pct1) compared with the remaining clusters (pct2). With the defined cell type per cluster

Genes (103): ABCA8, ANXA1, ANXA2, APOE, B2M, BEX1, C1QTNF3, CA2, CAV1, CD9, CDH2, CFI, CHST9, CITED1, COL1A2, COL9A1, CP, CPE, CRABP1, CRYAB, CTNNA2, CXCL2, DDX49, EMP3, FABP5, FAM133B, FN1, FRZB, FTH1, FTL, GAD2, GADD45A, GSN, H4C3, HBEGF, HES4, HGF, HLA-A, HLA-B, HLA-C, HSD17B14, IER3, IGFBP7, KDM5B, LAMP5, LDHA, LGALS1, LGALS3, LHX9, LMNA, MRPS6, MT-CYB, MYL9, NFKBIA, NPVF, NR4A1, PDE10A, PDLIM1, PLAAT3, PLAAT4, PLAT, PMEPA1, PRSS35, PSMB5, PTGDS, PTP4A3, RAMP2, RGS4, RGS5, RORB, S100A10, S100A11, S100A16, S100A4, S100A6, S100B, SCRG1, SERPINA3, SERPINE1, SERPING1, SH3BGRL3, SLC16A1, SLITRK2, SOX2, SPARCL1, SPATS2L, SPP1, TIMP1, TIMP3, TKT, TMEM176A, TMEM176B, TMSB10, TPM1, TPM2, TSPAN4, TSPO, TUBA1C, TUBB, TUBB3, UCHL1, UGT3A2, VMP1
Column: mmc4.xlsx-DEG_P128-Unnamed_2
Caption: differentiation round equally divided into three separate sequencing rounds. Related to Figure S5 and **Table S5**  Table S5. DEG markers and gene ontology terms comparing untreated and AAV.hCRB-treated CRB1 patient-derived retinal organoids, related to Figures 5 and S5Log2 fold changes of the expression level of statistically significant expressed genes in AAV.hCRB-treated CRB1 patient-derived retinal organoids compared with the untreated and the associated gene ontology term

Genes (137): ABCA8, ADAMTS19, AIG1, AKR1C3, ALDH2, APOE, AQP4, ARHGAP1, ASAH1, ASPH, ATP1A2, ATP6V0E1, B2M, BASP1, BCAS2, BEX1, BSG, BTBD8, C1QTNF4, CA2, CCKBR, CD151, CDKN1A, CHCHD2, CHPF, CITED1, CKB, CMTM8, CNGA1, COL18A1, COL2A1, COL9A2, COPE, CPE, CRABP1, CRYAB, CRYM, CST3, CTNNA2, CYB5R3, DAPL1, DBI, DBP, DEPP1, DKK3, DUSP1, ECEL1, EDF1, FABP5, FABP7, FEZ1, FRZB, FTH1, FTL, GADD45B, GAPDH, GLUL, GPC3, GPX3, H2AC6, H2AJ, H4C3, HLA-A, HLA-B, HLA-C, HOMER3, HOPX, HSD17B2, HSP90B1, HSPB8, KCNV2, LGALS3, MARCHF7, MDK, METRN, MFAP4, MOXD1, MPP4, MSI2, MT-ND6, MTTP, MXRA7, NAP1L1, NOL3, NR2F1, NXNL1, OSBPL10, P4HTM, PBX1, PBXIP1, PCBP2, PDE6H, PLAAT3, PLD3, PLEKHB1, PODXL2, PPP2R2B, PRSS35, PRSS56, PTGDS, PTN, PTRHD1, QDPR, RASSF4, RDH10, RDH11, RHEB, RHOB, RLBP1, ROM1, RPP25, SAG, SCRG1, SLC25A22, SMIM40, SNX10, SPTBN1, SRPK1, STAC2, TF, TMEM59L, TMSB10, TMSB4X, TSC22D1, TSC22D4, TTYH1, TUBA1A, TUBA1B, TUBB2A, TUBB2B, TUBB3, TUFM, UBC, UCHL1, VDAC2, VTN, YBX3
Column: mmc4.xlsx-DEG_P117-Unnamed_2

Genes (37): ARHGAP29, B2M, BTG2, CABP5, CCNL1, CEBPD, CP, CRYM, DBI, ECEL1, FTH1, GADD45G, GPC3, GPM6B, HLA-A, HLA-B, HLA-C, HSD17B2, LDHA, LGALS3, LUM, NPVF, NRN1, NUDT4, PMEPA1, PRSS35, PRSS56, PSIP1, QDPR, RCVRN, RDH10, RPL10, RPL5, S100A6, SCRG1, TF, TFPI
Column: mmc4.xlsx-DEG_P116-Unnamed_2

Genes (151): ANXA1, ANXA2, APOE, ATCAY, ATP1B1, ATP2B1, B2M, BEX1, CADM2, CAPRIN2, CAV1, CAV2, CCKBR, CD151, CDC42EP5, CEBPZOS, CHCHD2, CITED1, CKB, CLIC1, CNGA1, COL1A2, COL2A1, CP, CPE, CRABP1, CTNNAL1, CXCL2, CYSTM1, DNAJC15, EDNRB, EFNB2, EMP3, EPB41L3, EPHA8, FABP5, FABP7, FN1, FTH1, FTL, FZD7, GABARAPL2, GAD2, GADD45B, GNGT1, GSN, GUK1, H3-3B, HES4, HGF, HLA-A, HLA-B, HLA-C, HMGB2, ID3, IER3, IFI6, IGFBP7, IRF1, IRF9, ITM2C, ITPR2, LDHA, LGALS1, LGALS3, LMNA, LRP10, LY6E, LYPD1, MAFF, MAP3K7CL, MATK, MGMT, MIF, MRC2, MRPS6, MYL9, NDRG4, NFKBIA, NNAT, NR4A1, NRIP3, NRN1, NT5E, OCIAD2, ODC1, PDE10A, PDE6G, PDLIM1, PERP, PKIA, PLAAT4, PLD4, PLPP1, PMEPA1, PRDX6, PRSS35, PRUNE2, PSMB8, PSMG3, PTGDS, PTN, PTPRZ1, RAX2, RGS4, RGS5, RHOBTB3, RORB, S100A10, S100A11, S100A13, S100A16, S100A4, S100A6, S100B, SERPINA3, SERPINE1, SERPING1, SFRP2, SH3BGRL3, SLC47A2, SLITRK2, SNCA, SOX11, SPARCL1, SPATS2L, SRPRB, STAC2, STAT1, TCIM, TF, TFPI2, TIMP1, TKT, TMEM176A, TMEM176B, TMSB10, TMSB4X, TNFRSF12A, TNFRSF1A, TPM1, TPM2, TRH, TUBA1B, TUBA1C, TUBB4B, UCHL1, UGT3A2, VAMP5, VMP1, WSB1
Column: mmc3.xlsx-DEG_P128_vs_ISO-P128-Gene
Caption: equally divided into three separate sequencing rounds. Related to Figures S2 and S3 and **Table S4**  Table S4. Differentially expressed gene markers and gene ontology terms contrasting P128 and ISO-P128, and P116 and ISO-P116, related to Figures 2 and S3A–S3ELog2 fold changes of the expression level of statistically significant expressed genes in CRB1 patient-derived retinal organoids compared with the isogenic control in MGCs or in rod photoreceptor cells and the associated gene ontology terms

Genes (19): B2M, CEBPD, CLEC11A, COMT, CP, EIF1AY, GPC3, HLA-A, HLA-B, HSPA1A, LDHA, LGALS3, LUM, MXRA5, NNAT, PRSS35, QDPR, SOX15, SRPRB
Column: mmc3.xlsx-DEG_P116_vs_ISO-P116-Gene

Paper: PMC10202653
